Paper: PMC7216813
Gene lists read by software from the paper's tables and supplementary files (Rummagene). Names were converted to human gene symbols, whatever the organism studied; row order is not kept.

Column: MGG3-8-e1216-s001.docx-0-Gene
Caption: heterozygous variants in LRBA: c.1933C > T, (p.R645X) and c.949C > T, (p.R317X; Table **S1**)  Supplementary Material  Click here for additional data file
Genes (14): C1QB, C8B, CARD14, CHD7, IKBKB, ISG15, LRBA, MASP1, MRTFA, MS4A1, PARN, SKIC3, TNFRSF13B, TYK2
